Paper: PMC8313462
Source: Rummagene, which extracts columns of genes from supplementary tables. Genes are given as human symbols even where the study used another organism, and not in the table's order.

Column: 109_2021_2089_MOESM4_ESM.xlsx-S5-Table_S5_GSEA_analysis_of_eWAT_from_obese_LMO3_and_YFP_mice
Caption: thus, we transduced eWAT not at the onset of HFD, but after an initial **2**  (XLSX 383 kb)
Genes (736): PARD3 LIPE IDH1 REEP5 ALDH9A1 FDX1 BMPR1B RAC3 ESRRA PYGL RHOT2 HSPG2 BCL6 NDUFB6 TCIRG1 MAPK1 NTHL1 NECTIN4 PYGB SRC PIK3R5 SLC22A5 PEMT YWHAG RETSAT ACSS2 TNR NECTIN2 MRPS12 G6PC1 CD151 CYC1 COL6A1 MDH2 VASP ATP5MC2 LEF1 GRPEL1 CAVIN2 COX4I1 ORM1 PPP1R12A GP1BA SDC1 PGM2 ATP6V0B ADIPOQ GSTZ1 BIRC2 CPT2 ATP1B1 MTRF1 FZD4 NDUFS6 ATP6V0C UQCRFS1 NNT DDT IBSP SDHB LAMA1 PGF PCBD1 ALDH7A1 TOMM22 GP9 TIMM17A VAV2 MCCC1 PKLR TCF7L1 SLC25A20 ATP5PF CD36 PEX14 PGAM1 PFKFB2 NDUFS4 ITIH5 PPP2CA HGF LDHA PIK3CB LAMC1 BRAF ACO2 BPGM UCP2 TJP1 TGFBR1 AFG3L2 LEP AKT1 ATP5PO SURF1 FABP1 FABP4 D2HGDH RREB1 UQCRQ HADH ME1 SOS1 INMT HK1 HMGCS2 GOT1 OGDH SLC25A1 PHKB SSPN COX15 PTS PRDX6 FN1 ATP5PB IGF1R FLNA VDAC2 GYS2 HSDL2 HIBCH ATP6V1E1 MYL11 MAP2K1 PTEN MRPS15 CDH1 NKIRAS1 MAPK8 COMP ACADS ITGA6 PTPN1 AOC3 PPP2R5D TGFBR2 WASL MRPS30 FYN TIMM10 ATP5F1E ARAF GP1BB MIF AUH EGFR EHHADH HRAS VTN COX8A PAK5 GRB2 PPP2CB LAMA3 PAK6 CASP7 ATP6AP1 PFKL MLYCD SORBS1 GPAM ADSL CPOX CCND1 LGALS1 TLN1 PPARA BCL2 ACADSB VCL PTPRB PHKG1 CPT1A BAD ERBB2 MAOB PRKCA MRPL11 ACTN4 SMAD3 LDHAL6B ECHS1 ATP5MC3 CTNND1 RIOK3 FARP2 PHKA1 DECR1 PTCD3 ALDH2 DHCR24 ACSM3 SPP1 ETFA SMAD4 SDHD PHB2 HADHA LMO7 RNF11 NDUFC2 ACOX1 CS IDH3G INSR TIMM13 CYP4B1 SLC1A5 PFKFB4 ROCK2 ITGB8 YWHAH PAK1 PXN TIMM9 ADIPOR2 BCAR1 TANK MDH1 GCDH DHRS7 TKT ACTG1 DBT ACSL4 SCARB1 ACOT8 TNXB CYP1A1 COL3A1 AQP7 MRPL35 NECTIN1 ITGA5 AADAT ACSS1 ITGA11 CYB5A ACAT1 COL11A2 UBE2L6 TOMM70 BCL2L13 ATP5F1B DLAT CAT NLK FMO1 HAO2 KDR ITGB6 AKR1A1 MTX2 UGDH CTNNA3 PAK2 ERP29 NDUFV1 BPHL G6PC2 COX10 DNAJC15 POR SMS FLNB PAK4 CHAD ALDOB PTGER3 IQGAP1 S100A10 COL2A1 CAV2 PFKM PDCD4 G3BP2 LIFR MAPK9 CDKN2C UQCRC1 SHC3 PARVA NDUFA2 ITGA3 GAPDHS SV2A CAVIN1 ALDH3A2 FBP1 MIGA2 SAMM50 ACTB TLN2 AFDN FLNC LTC4S ITGB3 ATP5F1D GAD2 COL6A2 METAP1 AKT3 FASN SNCG MTCH2 ELOVL5 THBS1 ATP5PD ATP1B3 CMBL PIK3CA PRKACA FGFR1 FLT1 STAT5A GLUD1 ATP5F1A NDUFA1 COX6A1 SLC25A11 NDUFB4 GSK3B PDGFC GP5 ACOT2 HPGD UBQLN1 SLC25A13 CAPN2 CYCS ALDH6A1 HK2 PFKP GLUL APOE AGL ARHGAP5 PDGFD RELN MRPS22 STOM VEGFC MAPK3 COL5A3 FLT4 HSP90AA1 ITGA2 NQO2 ECH1 SERINC1 SLC25A5 IDH3A SHC2 MYL7 ROCK1 TIMM50 CTNNA1 COX7B MAPK10 NDUFB5 LAMA2 CBR1 PGM1 SOS2 RAP1A DLD ITGA9 ATP5F1C ACTN2 GPD1 MGST3 CRYZ COL4A2 CSNK2A1 NDUFA8 GPX3 MRPS11 PYGM SLC19A1 PMPCA COL1A1 HMGCL SUCLA2 LAMB2 IDH3B CD302 CCNG2 LAMA4 JUN LPL RHOT1 SLC25A3 PRDX3 CTNNB1 COL5A2 CIDEA ACLY RDH16 PDHA2 PDHA1 UROS SLC66A3 ALDOC BAIAP2 LDHB HMGCS1 NDUFS1 IDH2 PHKG2 ATP6V1F PREB ITGA2B MAP3K7 COXFA4 ILK DOCK1 GPAT4 MRPL34 SNAI1 ADH7 ENPP2 SDHC MYL9 BAX SOD1 PFKFB3 PPP2R1A ACTN3 HSD17B7 PPARG APEX1 COX11 MIX23 NDUFB8 PTPRM UQCRH TNC ITGA8 PHYH CRAT ACTN1 SHC1 LAMC3 UQCRB COQ5 NDUFS2 DNAJB9 CCND2 BAZ2A UCK1 CD47 KMT5A COX7A2 RTN3 DLST HK3 MYL2 LAMC2 PSME1 SPARCL1 COX6B1 ATP6V1C1 ETFDH RHOA SQOR JAGN1 VAV1 OXA1L SLC25A12 ETFB CEL PIK3R2 GYS1 TOB1 VEGFD ACADM TCF7L2 SDHA ALDH3B1 ATP6V1G1 PPP1CB IFNGR1 PDPK1 RAC1 YES1 ALDH1A1 PIM3 COL11A1 FAH ACSL5 DAG1 GHITM BDH2 GOT2 ARL4A HSPB8 ZYX FBP2 ALDH1A3 ITSN1 ALDH3B2 LAMA5 ALAD ABCA1 CDC42 GAPDH PPP1CC PDHB MGLL ALDOA PTPN6 ELK1 TNN CREBBP CALM3 CYB5R3 COX5B HADHB ACAT2 RASGRF1 PDGFA SLC25A10 TALDO1 PDGFB PGK2 ADH4 COX6C DGAT1 MRAP ENO3 ITGB7 NDUFS8 NDUFB2 UGP2 ODC1 RAP1B CRK ITGA4 ITGB4 GPX4 SLC25A4 RAPGEF1 ALAS1 CBR3 OAT PAK3 COQ3 NDUFC1 PDGFRB NCAPH2 NDUFA6 PCK2 GPHN PGAM2 ACAA2 PIP5K1C EPHX1 FXN THBS4 SCP2 EGF SDC3 ATP6V1H ANGPTL4 COQ9 COL5A1 SHC4 PDHX ITGAV SUPV3L1 CALM2 VAV3 RDH11 AKT2 UQCRC2 NDUFS3 FABP2 PARVG SSX2IP ALDH1B1 NECTIN3 ANGPT1 PGK1 CCND3 HSD17B4 VNN1 NBN ITGA7 H2AZ1 SNAI2 TIMM8B SDC2 NMT1 COX7C WAS AGPAT3 PARVB IDI1 SLC27A1 SV2B MYLK THBS2 CAV1 MET WASF2 WASF3 QDPR TPI1 COL4A1 NDUFA3 G0S2 IGF1 PIK3R3 GPD2 CD44 ABCB7 NDUFB7 PHLDB1 COL1A2 SUCLG1 PPP1CA GBE1 PDGFRA APLP2 NSDHL MCEE VDAC3 PDK4 PPP2R1B VWF PHKA2 PTPRF HSPH1 RAP1GDS1 LAMB3 UBC PFKFB1 HTRA2 ATP5MG SLC5A6 REEP6 CALM1 MTRR SDC4 COX5A COL6A3 COL4A6 GRHPR RETN ALDH3A1 IMMT OMD LAMB1 NDUFA7 GADD45A VDAC1 ATP5MF ABCB8 GABARAPL1 ADH5 PPM1B ADCY6 CSNK2A2 ITGA10 WASF1 LDHC PTPRJ SMAD2 MFN2 ELOVL6 TST ITGB1 NDUFAB1 PTK2 VEGFB LRPPRC ITGA1 MRPL15 BIRC3 PTPRG GALM CHUK ACP1 DHCR7 BCKDHB TDO2 HMMR EP300 NDUFS7 PIK3CD SULT1A1 PIK3R1 AK2 CTNNA2 BLVRA COX17 NDUFV2 SV2C ATP5MC1 OPA1 RAF1 POLR2F PPP1R15B ATP6V1D NDUFA5 MAOA DHRS7B CSNK2B COL15A1 SUCLG2 NDUFA9 COX7A2L MYLK2 TCF7 EPHX2 ENO2 CAV3 PIK3CG RAB34 BCKDHA ACSL1 GCK ACADL PRKACB COL4A4 CRKL NDUFB3 THBS3 RAC2 PCK1 MAP4K3 ITGB5 UROD HCCS ACADVL

Column: 109_2021_2089_MOESM4_ESM.xlsx-S7-Unnamed_1
Caption: thus, we transduced eWAT not at the onset of HFD, but after an initial **2**  (XLSX 383 kb)
Genes (914): ANKRD40 NDUFA5 HSPD1 GNAL EEA1 GNA13 ARB2A LLGL1 CLDND1 PDHX API5 KIF20B CYFIP2 SLC12A2 MED7 CCNB2 BBX FBXO21 FEZ2 LRPAP1 ANLN NUDT21 CAMKK2 GPD2 HMGCS1 TTC7B TM9SF3 LMAN2L TOP2A GOLIM4 MTM1 CKAP2L SMIM14 GFPT2 SLC39A14 GOLM1 B4GALT6 CYP24A1 C5orf24 H2BC5 THBD MEGF9 COPS8 TNRC6C TMOD3 SH3PXD2B TAP1 CDC37L1 SLC39A10 GPX8 SGO1 CARS2 VAPA SELL PDGFRB CLEC2B AP3M1 FBXO11 KIF27 SC5D AP4E1 ARHGAP11A ASPN RBMS3 ANKRD49 TOP2B NPR3 TAX1BP1 GDF6 NT5DC2 KLF8 PNN PGM3 NBPF4 FRRS1 TOMM5 SMTN LHFPL2 RAB5B AOX1 CDC50B CUL2 IL33 OXCT1 TCP11L2 GMFB CDH2 NTM RMND5A MIER1 OTUD1 UGCG UBE2Q2 SNX1 MTX3 THOC6 ATAD2 MT1A BUB1B MORF4L2 DBT DPH3 SGIP1 CP ID1 FAM20C TSPAN18 OAS2 NCS1 PAQR5 CCDC59 EDNRA ENPP5 TOR1B CLTA AURKA PRKAA2 RAB3B ARL5B DCBLD1 NCBP1 CDC50A ZNF594 ABCD1 TMTC3 CORO2B MT2A PARP3 IL13RA2 ZBTB41 LRRC28 FBXO45 NDUFS3 MKRN1 NDUFC2 JKAMP CLSPN GLDN B4GALT4 LIN7C ZBED11 SLC2A1 SLC40A1 OSBPL1A PRICKLE1 ELMOD2 BRWD1 CSNK1G3 NSA2 CDK7 PPP1CB MYO1B KIAA1549L CTSC PTGES SLC4A3 CTSB TRIB2 ENOPH1 CFDP1 GTF2F2 FADS1 PID1 TULP3 STIM1 PRELID3B ZNF121 GOLM2 LYPLAL1 CAB39L RC3H2 NOLC1 HSDL2 WWOX DNAJC7 FIGN FXYD1 F8 ZNF706 LRRC8B CDK17 TENT2 EDEM1 PEX2 ANKRD6 IL6 SSX2IP TCEAL7 ERI1 USP2 SPDYE5 CCR1 FCF1 MEA1 EIF2A NID2 S100PBP DICER1 FUS ARK2N NMRK1 SFXN1 IL18R1 ERLIN2 CCNC EDEM3 DHRS3 POMZP3 GLRX WASF3 H3-5 NEGR1 SLC25A30 ARL5A SLC6A9 NMB MFSD1 GCC2 SHCBP1 RPS13 HTR2A OSTM1 MOCS2 DNAJC1 CENPF PRUNE1 C2CD2 GIPC2 CPT1A SERBP1 SLC2A3 FNBP1L C6orf62 FAM171A2 TTK SGMS1 RPL15 BRIX1 FUBP1 TOR1AIP2 STMN2 SPDL1 SYT11 PRL PBK KRT18 CILK1 PHLPP2 ZNF267 ACADM F2RL2 NAB1 PLK1 NRSN2 KLHL24 RNF125 SPRING1 RPL7L1 GET3 MIX23 ITFG1 NAGA ITGB8 XYLT1 ACSL4 MROH9 MOB3B EIF3E ZFP36 PFDN6 CDC7 FLNB LSM6 DUSP19 ACACA UHMK1 CYTH3 ADGRA2 RBM7 MED4 NAP1L1 STX17 P2RY12 CHPF NCAPG MTFR1L SART3 USP31 ATL3 THSD1 WIPI2 SOD1 ZMAT3 HNRNPC PLXNA3 HERPUD2 USP8 SGMS2 HYCC2 EIF1AX SLC7A7 TLK2 NKAPD1 ABCA9 NHSL2 ATRX MYORG SERTAD4 ZFAND1 CNOT8 SLC2A10 CPNE2 PPID SCNN1A MTOR NCBP3 PGM2L1 FOXN2 CHMP5 TP53INP1 TFPI2 ZRANB2 HP1BP3 VPS4B MCL1 SRP68 DMPK CACNB4 B3GALT2 ACTR1A ZNF737 DLAT TRIM22 PAPSS2 SATB1 CHEK1 AKAP1 STARD7 ZNF585B YEATS4 PAFAH1B2 FZD6 ATP9A PPP1R3C POMT2 RABGGTB APIP TSR2 TMEM41B PGGT1B WSB1 MLXIPL TGFBRAP1 EXOSC1 DCUN1D1 LIMS1 COX15 PSMD7 TOP1 ABHD4 AGPAT3 BCAR3 RPL7A HMBOX1 ZNF780B PYCR1 ELF2 QNG1 SYF2 KIF3C BECN1 CFAP300 MAK16 RHEB SKP2 SEMA7A MSL1 TMEM87B S1PR3 RGL2 TIMM9 ARL6IP1 MMP1 LZTR1 MTSS2 DLG5 TRUB1 DNAJA3 TRAPPC2 KCND1 NEK7 HIP1 DPP4 SLC39A13 ZNF730 RLF IPMK TGFB2 SPCS3 CEP55 CERCAM MPI ATPSCKMT GINS2 SEMA3C FANCI THRA SULF1 ACACB KCNIP3 SMOX ESCO2 LTN1 PLSCR4 CAB39 DDX3Y B3GLCT MFSD6 COG2 EVI2A HSPA4L DPP8 VRK1 FSCN1 TTL SLC7A8 AADAC SIKE1 ANKIB1 TUFT1 UBE2T RCN2 ELOVL4 CDR2L RBIS PM20D2 FAM89B ALG8 TMEM63B FKTN CLNS1A TIA1 TXNDC11 ACOX1 ITGA8 ITGB3 CCDC122 CCL8 BUB1 GOLPH3L C8orf76 FADS2 CACUL1 SLC16A4 SMS PIK3C3 PIK3CB HPGDS PDCD4 KIF18A IL7R MIER3 PSMD12 CLDN11 ST13 RPS3 GRAMD2B TGFBR1 SCOC RAB18 FBXO28 MTPN LPIN2 VEGFD ACER3 ACO2 ARL1 LXN TARP SLC29A3 PDE7B DIXDC1 P4HA1 PDCD6IP GALNT7 FAXDC2 PTPRD FHOD1 SNAPC1 CREBRF DLST PCK2 CDC6 UGP2 CD46 SLC46A3 ZBTB18 CMPK1 SLC43A1 PCSK5 DRAM1 H1-1 AGPS ZNF680 RPS6KA3 SPIN1 TPD52L1 CMTM6 CLSTN1 GUCY1B1 ATP13A3 DENR PMPCB CHCHD10 MTMR6 PLXDC1 C2orf76 GPC6 TUBB4B MMP9 DPM1 CCNG1 TLE2 COLEC12 MKI67 HPS3 LEPR TSPAN17 CBL SQSTM1 ANP32B HS3ST3B1 ABLIM3 UBXN2B PKD2 PLCD3 HIPK2 ZNF28 SRSF6 LRRC37A3 SLC35D1 HNRNPA2B1 HPGD QPRT MMP3 DKK2 DLGAP5 MAGI3 CYP7B1 SAR1B TPX2 BRD7 KRAS HOOK3 EXTL2 TMX1 ZSWIM6 UBE2D4 BPNT2 RFLNB PEF1 NBR1 SREK1IP1 SEMA4G ATG4C USP46 EIF4H G3BP2 CSNK1A1 DCAF17 SACM1L PNPLA3 AOC3 LPAR4 ZNF675 ERO1A PRKACA SOCS4 PIKFYVE CDK6 YPEL3 ALDH4A1 KIF4A HELLS H2AC21 CCDC82 TTC33 NUDT5 FBXL5 AFF4 FBLN2 SNRPB PTPRA GNPDA2 FAM91A1 MAMDC2 YTHDF3 RRM2 MPDZ PGRMC1 MPP1 RABGAP1 USP14 ESF1 TSPAN2 LARP7 PTPRK SLC8B1 LGR4 CPZ SLC1A4 HNRNPH1 MAP3K6 ALDH1B1 HK2 MRPL48 MCUB ARHGAP19 H2BC14 DTL KIF20A BCL2L13 ZNF362 COMMD8 CSE1L TMEM64 ANGPT2 PITPNC1 SLC35B4 ORC5 SDCBP DDX18 PTPRG CPA4 ERLIN1 TXNRD1 AP5M1 ABHD13 PSMB6 ALPL CLINT1 STC1 TSLIG3B CCNG2 INSIG2 SLC20A2 INF2 RLIG1 IPO13 VSTM4 CDK1 CDKN3 ABCB10 HECW2 LRRK1 RYBP SMOC2 OTUD4 PCMTD2 MFAP1 GPM6B BTBD1 CYRIB INIP MCU PPARA UBC ERLEC1 SKA3 GRIA1 NBEAL1 SLC38A4 MAB21L1 RTN4RL1 CETN3 EVL PRC1 NID1 CCNB1 TFRC HNRNPD APOE TMCC1 EVI5 KNL1 BIRC2 IGFBP3 SEC62 CARNMT1 IGF1 WDFY3 LIN52 TULP4 PBLD PRSS35 SLC6A15 KIF23 PPIL4 PRR11 PLEKHA1 NT5C3A CENPK RABL3 LIPA ADGRG6 TIMM8A PURB ARFGEF1 MAST2 SEPTIN10 LRRC58 MED23 SLC25A20 UFL1 ARSB PARP6 CCNA2 KHDRBS3 TAPT1 USP12 GTF2I DIS3 EPM2AIP1 ADH5 STARD5 TRMT10A BLOC1S2 MRPL28 TYMS PARM1 IFT74 B3GNT5 PDE12 MGLL IMPACT ABCA8 RAD17 ACADSB METTL2B EIF4EBP2 CGAS WEE1 BCL10 TMX3 FAM111B BDKRB1 PLOD2 RNF168 PPP4R2 ASPM ACTR6 LCLAT1 MTERF1 MT1E GNAI3 PARP4 PPIL6 BAZ2A SNX12 ITPRID2 VBP1 SMC5 IER3 ANXA7 SLC35A3 LMAN1 BLOC1S6 TAF1D GPD1L SDE2 RAMAC ADCY7 ANKRD1 FASN CHAMP1 APAF1 NCK2 NSMF TK2 DCPH1 RANBP2 ABCD3 LMO3 NEMP1 OSBPL8 TMEM229A UTP15 GYS1 TNPO1 FKBP1A ACSL5 PRTFDC1 AGL SCD UBXN2A AFG2A RRM2B SLC7A14 AKT3 DHX36 RERG TYMP ENTPD7 FAM177A1 EIF3F KIF11 WASF1 BBS7 UXT TMED4 ARID4B PDGFRA AVL9 TMEM179B STRN3 NEK1 ST3GAL5 TSPAN4 FBXO36 GRIK2 PTER TMEM65 PLA2G12A AMOT SGPP1 TLCD3A GTF2H1 ZC2HC1A PTAR1 TMEM168 LRCH2 TAB3 ID2 SFXN4 SLC25A40 PNISR PTP4A3 CFAP97 SAT1 ACBD5 LPCAT2 FAM135A FOXM1 F2R NCOA2 NUSAP1 LIX1L CBR4 NACC1 KCTD20 CKAP2 CGGBP1 RBM34 SEC23B PYROXD1 TRIM23 GOLT1B SMARCD1 SEMA5A ABCC1 SGK1 MT1M PCLAF G3BP1 MICALL1 ATG2B ADCK2 BRPF3 ARHGAP5 MMD FBXL7 TBC1D16 HSD17B7 KIN CMKLR1 HLTF TCERG1 IREB2 DHCR24 RECQL MIMS1 ERMP1 MEX3C RASSF4 SERINC1 CHORDC1 H2BC21 CDK8 ALG10B WDHD1 BCKDHB RPS3A OSR2 SSPN DNLZ RO60 HIPK1 ELK3 COX7A2L CDC23 MOB1A SINHCAF COX18 MAP2K4 KIF3A CETN2 FBXO10 WDR26 FGF2 LRRCC1 CENPU SCP2 PPTC7 APOL1
